Paper: PMC9468590
Source: Rummagene, which extracts columns of genes from supplementary tables. Genes are given as human symbols even where the study used another organism, and not in the table's order.

Column: mmc1.docx-1-Antibodies
Caption: Multimedia component 1
Genes (8): FTH1, GAPDH, IREB2, NCOA4, SLC40A1, TF, TFRC, TRIM7
